Gene lists read by software from the paper's tables and supplementary files (Rummagene). Names were converted to human gene symbols, whatever the organism studied; row order is not kept.

Genes (186): JPT1 SEPTIN7 KHDC4 PABIR1 GARS1 MRPL58 CFAP144 SEPTIN1 RAB5IF ATP5F1B MRTFB IRAG2 PTPA LTO1 HARS1 ELOB H1-5 ATP5PD TEKTIP1 EFL1 MTRES1 RTF2 UTP25 DYNLT2 CFAP210 HASPIN YJU2 ATP5MC3 H3C1 ABRAXAS1 ATP5MC2 H2AZ1 ATP5F1D ATP5F1E CIP2A EIF2S3B COXFA4L3 GBA1 TLCD5 VIRMA H1-10 CSTPP1 AFDN PIERCE2 COP1 CFAP95 SEPTIN12 ECPAS YJU2B RIGI ATP5PF ATP5ME RACK1 H2AC25 CFAP298 CEMIP2 MATCAP1 ATP5PB TARS1 RARS1 ATP5MK DYNC2I1 PYCR3 ADGRG1 IARS1 JAML MRNIP CFAP276 BEX3 BICRA H1-3 ADGRA2 WARS1 MYORG NIBAN2 METTL25B TARS3 VARS1 BUD23 TLE5 YARS1 BABAM2 H2BC11 PCLAF ELOC NARS1 ATP5IF1 TOMM70 QARS1 MTRFR TAMALIN MTREX DYNLT2B LARS1 CCNP SEPTIN9 SELENOH MIDEAS KARS1 NOP53 MRM2 EPRS1 SEPTIN2 ZNRD2 ATP5MG FMC1 MARS1 TAFAZZIN MACROH2A1 KNL1 ATP5PO CFAP141 MOS DMAC1 SLX9 SHTN1 TENT4A SGO1 H4C3 H2AX GUCY1A1 CARS1 ATP5MF KPNA7 RBIS TENT4B ATP5F1A NHERF2 SEM1 INTS13 NSD2 CAVIN2 HIKESHI DYNLT5 TRAPPC14 MICOS10 KAT14 SHOC1 DMAC2 MARCHF6 H2AC20 NIPSNAP2 CENPX EOLA2 FBH1 PRG3 RTRAF RIOX2 STN1 NECTIN2 AARS1 SEPTIN6 HFE SELENOK STMP1 MRM3 EIPR1 DNAAF6 WASHC5 ESS2 MARCHF8 ATP5F1C H4C1 PHB1 H3-3A KASH5 C1orf146 PIERCE1 SARS1 ABRAXAS2 H1-0 CCN1 CENPS SELENOT PDX1 MARCHF1 EPOP BICRAL SPOUT1 SGO2 H2AC4 DARS1 PRKN UTP11 MRE11 BBLN
Column: 41586_2024_7478_MOESM5_ESM.xlsx-L_Synonims-Supplementary_Table_3_Differentially_expressed_genes_in_MYCT1_KD_and_OE_HLF_HSCs_and_functional_enrichment_analysis_from_single_cell_RNAseq

Genes (171): MARCHF8 H1-0 YJU2B SHTN1 H2AC25 VIRMA MRM2 ATP5ME NHERF2 CFAP276 DYNLT5 JAML SEPTIN12 MYORG MIDEAS PHB1 DMAC1 ATP5F1A CEMIP2 MARCHF1 H2AC4 TENT4B KARS1 IARS1 PTPRA TAMALIN H3-3A BICRA H1-10 UTP25 MRNIP ATP5PO SEPTIN1 MOCOS TARS3 IRAG2 FBH1 VARS1 HASPIN ATP5F1C RACK1 BICRAL CFAP210 COXFA4L3 RBIS DNAAF6 ATP5F1E ATP5IF1 CCN1 KPNA6 ATP5MG EIF2S3B KHDC4 SLX9 TEKTIP1 ATP5MC2 SEPTIN6 UTP11 ATP5MF ATP5F1D AFDN PCLAF EOLA2 LTO1 RTF2 WARS1 TRAPPC14 RIGI KNL1 DYNLT2 CARD16 ECPAS ABRAXAS2 PYCR3 ABRAXAS1 NIPSNAP2 ATP5PD MTLN SELENOT SEPTIN9 H2BC11 H2AZ1 MRPL58 CIP2A MTREX DYNLT2B ADGRG1 EPRS1 BEX3 MARCHF6 TENT4A GBA1 STMP1 C1orf146 SELENOK SGO2 WASHC5 DMAC2 NIBAN2 PIERCE2 SHOC1 RIOX2 MRE11 TLCD5 H4C3 INTS13 PDHX C14orf39 H1-3 YARS1 CFAP95 NECTIN2 CSTPP1 HIKESHI MTRFR MRTFB CFAP144 MTRES1 MICOS10 H1-5 HARS1 BBLN AARS1 EIPR1 BABAM2 ADGRA2 AIFM2 SGO1 ATP5PB COPS9 JPT1 CCNP EPOP H4C1 YJU2 H2AC20 HFE GPAT3 ATP5MC3 NOP53 MATCAP1 ATP5PF H3C1 SEPTIN7 NSD2 PRKN DYNC2I1 ATP5MK NARS1 STN1 SPOUT1 CARS1 LARS1 KASH5 ELOC RTRAF BUD23 TLE5 PABIR1 RARS1 MACROH2A1 CAVIN2 PIERCE1 MRM3 ATP5F1B ELOB H2AX TOMM70 ESS2 DARS1 METTL25B
Column: 41586_2024_7478_MOESM5_ESM.xlsx-L_Synonims-Unnamed_1

Genes (145): MYCT1 STEAP3 STAT1 ATP13A3 SURF6 STX6 WWP2 TNFRSF1A RAB5C TFRC GNAQ FERMT3 TNFRSF18 ATP8A1 GNAI3 FAM171A2 TGFBR2 TYK2 RAE1 PTPRA ATP1B3 ATP2C1 FLT1 FYTTD1 APP PCNX1 RNF149 ZDHHC20 ABHD17B LYN LAMTOR1 PTPRC ATP2B4 STXBP3 MGRN1 GNA15 GNAI2 TM9SF2 GNB1 RAB5A GCSAML GNA13 SPINT2 IL2RG DYSF SYT11 DAAM1 VAMP8 IFNGR1 NEDD4 SUSD6 STX10 NPDC1 SNX3 ACVR1B CHRM3 LRP10 IL6ST PTPRCAP GLG1 ATP2B1 ERLIN2 PLCXD1 MIA2 TOM1 SLC27A2 NDFIP1 CTNNB1 PTPRG LRRC8A ATP11C RNF24 STX4 SCAMP3 TRPV2 CSK RNF130 ATP8B2 DAGLB ITM2A ABCB1 VANGL1 PCNX3 PKP4 LRRC8D STARD3 ESYT2 RELT CSNK1G3 MREG TMEM59 NAPA TGFBR1 FAM171B GNB4 PCDH10 RAC2 UGCG GOLGA7 ABCC1 TOLLIP CMIP STUB1 ITM2C RNF19A FLOT2 SLC20A1 ITCH NECTIN2 ABCA2 PI4K2B GNAI1 SNX17 NOTCH2 YES1 CSNK1G2 MLC1 AP2A1 PLEKHB2 EFR3A PTRH2 SPTLC1 SCARF1 GOLGA8R NOTCH1 CNNM3 SLITRK5 SRSF7 LAT2 SPTLC2 ABCG1 TNFRSF10A GNB2 RFTN1 LSS ITPRIPL2 KCNQ5 PI4K2A CIB1 ADCY7 ITM2B WWP1 SLC12A7 KIDINS220 SNAP23
Column: 41586_2024_7478_MOESM8_ESM.xlsx-A_KG1_IP-MS_peptides-Supplementary_Table_6_MYCT1_interactome_from_immunoprecipitation_coupled_with_mass_spectrometry; 41586_2024_7478_MOESM27_ESM.xlsx-ED9h-Unnamed_1

Genes (107): WWP1 RNF152 CRIM1 KDR CNP BLMH RAB29 DSC1 SNX3 SMURF2 HSPB1 HAL ZDHHC13 GNAI2 RNF144B SPTLC2 PLXNA2 TGFBR2 DDR2 PTPRF CKAP4 NRP2 STX12 CMIP DSG1 SLC20A1 VAMP3 CTSD PTPRB SDCBP NEDD4 ACVRL1 SPTLC1 ACVR1 CALHM5 ITCH CAV1 SERPINB12 CASP14 PRDX2 SNX17 SLC12A4 SCARF1 NPDC1 CAT WDFY1 TNFRSF10D ADGRG6 PNPLA6 FAM171A1 CHP1 HBB ISG15 PKP1 MYCT1 CTSB ROBO4 RNF149 DSC3 ANXA1 IFNGR1 TGM2 LRP10 DYSF RNF130 CTNNB1 ACVR1B NRG1 LAPTM4A SYT11 UGCG AXL ARG1 TNFRSF10B WWP2 CAVIN1 CAVIN2 TOLLIP PLD3 BMPR2 ATP2B4 SLC12A2 GNB2 ABCC1 IL6ST RAB9A FLG2 RHOJ TMEM200A POF1B TGM1 NOTCH1 LRP12 F2R EPHA2 PLXNB2 NHERF2 TMEM59 MAN1B1 AZGP1 IFITM3 PLXND1 TIE1 ITGB4 NDFIP1 GGCT RRAS2
Column: 41586_2024_7478_MOESM8_ESM.xlsx-C_E4EC_IP-MS_peptides-Supplementary_Table_6_MYCT1_interactome_from_immunoprecipitation_coupled_with_mass_spectrometry; 41586_2024_7478_MOESM27_ESM.xlsx-ED9h-Right_panel_E4EC_number_of_peptides

Genes (221): TYK2 RAB5C STX10 TGFBR1 ZDHHC20 TNFRSF10A SYT11 ATP8A1 STXBP3 RNF149 NDFIP1 FYTTD1 NAPA CRIM1 RHOJ PCNX3 SCARF1 RFTN1 NEDD4 ATP2B4 GNAI2 CNP PTPRC CMIP ESYT2 STUB1 TGM1 SLC12A7 CNNM3 STARD3 ADGRG6 DSC1 ATP1B3 WWP1 RAE1 ATP2C1 ATP8B2 ABCC1 F2R CAV1 GOLGA7 ADGRE5 CKAP4 PTPRB PTPRA SMURF2 ERLIN2 RAB5A ABCB1 FAM171A2 TM9SF2 PRDX2 LAT2 STAT1 DSG1 CTNNB1 PI4K2A EFR3A ATP13A3 DDR2 RNF152 ROBO4 HBB EPHA2 LRRC8A MAN1B1 PLEKHB2 GNB1 ITGB4 FAM171B PLXND1 MREG FAM171A1 ACVR1B PKP4 CSK GCSAML PTPRCAP SRSF7 RNF130 AZGP1 FLOT2 PLD3 NECTIN2 CALHM5 MGRN1 GNB4 TOM1 ITCH SNX3 TMEM59 TGM2 PI4K2B PCNX1 ITM2B SLC12A4 SNX17 STX12 ITPRIPL2 GNB2 ATP2B1 CHP1 GNAI1 RNF19A NPDC1 CIB1 SCAMP3 DYSF NHERF2 VANGL1 MLC1 SDCBP DSC3 AP2A1 ATP11C KDR CSNK1G2 TMEM200A UGCG GGCT LYN PNPLA6 NOTCH1 IL2RG SPTLC2 VAMP3 RNF144B AXL LAMTOR1 ISG15 CSNK1G3 GNAI3 SPINT2 TNFRSF18 STX6 TFRC TNFRSF1A CAVIN2 MIA2 YES1 PTPRF ACVRL1 ACVR1 FLT1 SNAP23 SURF6 TGFBR2 LSS ABCG1 CAVIN1 PTPRG ITM2A VAMP8 PLCXD1 IFNGR1 CTSD KIDINS220 TIE1 LRRC8D NRG1 PCDH10 ITM2C PLXNB2 PTRH2 RELT RAB9A LRP10 RNF24 GNAQ DAGLB ARG1 GLG1 TNFRSF10B IL6ST SERPINB12 GNA15 POF1B NOTCH2 WDFY1 FERMT3 ANXA1 ZDHHC13 TOLLIP TNFRSF10D WWP2 CASP14 SLC20A1 SLITRK5 RAB29 PLXNA2 GOLGA8R FLG2 STEAP3 LRP12 STX4 ADCY7 DAAM1 KCNQ5 C16orf54 GNA13 ABHD17B CAT CHRM3 ABCA2 BMPR2 APP HAL PKP1 SLC27A2 TRPV2 SPTLC1 CTSB BLMH SLC12A2 LAPTM4A SUSD6 HSPB1 RRAS2 RAC2 NRP2 IFITM3
Column: 41586_2024_7478_MOESM8_ESM.xlsx-E_interactome_gene_expr-Supplementary_Table_6_MYCT1_interactome_from_immunoprecipitation_coupled_with_mass_spectrometry; 41586_2024_7478_MOESM27_ESM.xlsx-ED9k-Unnamed_1

Genes (977): LMNA PARVA ZMYM4 TTLL12 AP3D1 ERCC5 HSPH1 WAPL RAPGEF1 MYO1C WWP2 PRPF38A SLU7 ARHGEF6 SPIRE1 ZYX HNRNPLL APBA1 DPYSL2 MTMR6 MEF2C STRIP1 SYNE1 PI4KB FOXK1 CARD11 FSCN1 BABAM1 RPS6KA3 APPL1 LAS1L PTPN23 CPSF6 MTRR KANK2 XRN2 PDE12 USP39 UBAP2L HCLS1 DCAF5 UBR1 RPL23A MEPCE ITGA4 EPRS1 INPP5D AKAP11 SACK1G SRSF9 CNOT12 NEFM EMD PXN DCP1A CCDC97 PRPSAP2 RSF1 ZSWIM8 PFKP TRMT1L CABIN1 GRK5 CCNK EIF4B LRWD1 ZNF768 CEP131 CHERP ARHGAP17 EPS8L2 ZNF687 MAPK8IP3 SCAF11 DAB2 DHX9 SCAMP3 MARCKS SIRT1 SCARF1 ABCC1 WDR26 ZC3H3 SGTA ARGLU1 EPB41L1 NCK1 CD44 MAPK3 CLASP1 SUDS3 OSBPL11 IRF2BP2 FMNL2 TJP2 ELMO1 ABL2 SMARCA4 MORC2 BCAR1 HNRNPA3 RPRD2 CAVIN1 LMNB2 PLCL1 GTPBP1 ACLY HDAC4 NUP188 HELZ TTC7B CDK9 GAB2 C1orf35 HNRNPH2 GSK3A DNAJB6 CWC22 MTCL2 POGZ HDLBP ZNF326 TRMT2A TASOR RPS6KA4 TMEM163 HDAC7 SCAF1 GNL1 DOCK5 DDX21 WRNIP1 ZC3H14 WDR77 NUP214 PPFIBP1 CDK11B TNS2 OTUD4 KIF5B VPS13C API5 ARFGEF2 VIRMA WIPI2 TRIO DLG5 PELP1 PFKL TRA2A ZMYND8 AGFG1 MCM2 VEPH1 COPB2 HTT ELAC2 CWF19L2 DPF2 CLTC PLCG1 ARFGEF1 ADD1 PABPN1 PANK2 MED1 HID1 NOP58 FARP2 STX12 ESYT2 TRIM56 SEPTIN9 NFKB1 DHX16 TPR SMARCAD1 CETN2 CDK7 SP100 NUP155 TAMALIN PRKAB1 PDCD4 PTOV1 LATS1 DNMT3A UBE2J1 WAC PKN1 HSPB1 CTNNA1 PIKFYVE SIN3A CSNK1D PGM3 AFAP1 TLE4 ZNRF2 PPP1R18 DNMBP TXLNA SEC16A GTF3C2 GIGYF2 ARHGEF10 RPL34 HNRNPA2B1 TASOR2 NFIC COPA SMARCC1 FNBP1L MVP FXR2 NELFA KIF1B ARHGEF2 CCZ1 CANX WRAP53 SH3BP4 ZNF316 PRKAR1A PRKAR1B ZDHHC5 ATF7IP VPS11 CAP1 HNRNPC CTPS1 FARP1 BAG6 PHACTR2 KRI1 DHX29 GTF3C3 HELZ2 PROX1 ZZEF1 FNTA ARHGEF11 PHKB PHC3 PHRF1 TP53RK ETV6 CDK17 BOD1L1 PPIG KIDINS220 STUB1 IBTK SASH1 RBMX RASA3 SRSF11 SYAP1 MTMR3 GARRE1 USP42 HNRNPK YBX1 TCF20 ZRANB2 ELK3 MARK4 IQGAP1 ZNF618 CENPB DDX51 RPTOR PEAK1 NUCKS1 HSF1 PLEKHF1 BRF1 TLE1 ELF4 PTK2 CPSF7 TCP11L1 F11R PAK4 IGF2BP2 MAP4 ALS2 HSPA12B RALBP1 GFPT1 CLEC16A LUC7L EPS15L1 RBBP6 TTC28 TFPT DENR PPP4R2 PLEKHG2 SLTM RTKN MICAL3 MYO18A NOP56 IFIH1 ILF3 NUCLEOLIN GPATCH8 CHAMP1 SRSF10 CDK16 FHIP1B PSMD2 PBDC1 BCR CCDC9B SP140L MTA1 BRD4 FCHO2 XRCC1 CEP43 PCDH1 CC2D1A MATR3 CHD8 SAMD4B ZBTB7A SRSF7 ZC3H4 SLC4A7 SEC22B LRRFIP2 PPP1CA FNBP4 CCM2 CNOT2 PRICKLE1 SNTB2 CTNNBL1 FNBP1 KLHL22 PHF14 CLASRP RSL1D1 ZNF579 AKT1S1 PML EHD1 SIRT6 LEMD2 TBC1D5 STK11IP NFIA SRCAP ZRSR2 NPM1 TP53I11 ARHGEF12 DAXX SPTAN1 EXOC1 MAP1B RASIP1 ZBTB38 BAZ1A RBM15B AFF4 ARID1A SCFD1 PDPK1 CAAP1 MCRIP1 CAVIN2 BUD13 HIC1 IRF2BP1 EHBP1L1 MYEF2 GMPS DDB2 FIP1L1 RNF31 DNAJC5 ANKRD13D PRKCD PGAM1 SPTBN1 FLNC RALGAPB U2AF2 MTA2 BIN1 EIF4G1 CEP170B YAP1 RBM26 SCRIB PALM2AKAP2 LARP7 ATL3 ARRB1 TGOLN2 SPECC1L SPEN DAB2IP MARK3 ARK2N BRD9 KHDRBS1 TNS3 NF1 NRBP1 UBR5 SMARCC2 TP53 ZC3HAV1 CCNL2 ABCF1 FRMD4A ARHGAP31 PHKA2 CCDC86 ARHGEF15 DENND5B UTP20 CTNND1 WDR4 CCNL1 ADD3 CTNNB1 PTPN12 ITSN2 DBN1 HDGF ARHGAP4 CROCC TRIM3 DST IFI16 MARF1 ZC3H18 ZC3HC1 POLM OSBPL1A LATS2 SIPA1L2 PPP1R12A TRIP10 EIF3B TBC1D24 TRAFD1 OPTN ADAR PPP4R3A PARP4 SAMSN1 TOPORS INTS10 USP24 NOS3 COIL RANBP2 SMARCA5 TRIM24 BCL2L13 POLR1F POP1 CSTF3 SP110 FBXO42 NUP160 SYNJ1 ZFP91 RBM8A SETD1A ACIN1 ZBTB34 ZNF185 KAT7 MAP3K1 WDR33 ARHGAP24 WNK1 SRP72 RAPGEF3 CABLES1 DYNC1H1 SOS1 SSH3 SRGAP2 KANK1 MAP4K2 NAV1 PPP1R7 EEF2K TBC1D10B NHSL1 PBX2 MOB1B SRC STK10 HP1BP3 RBM25 MTFR1L SCAF8 REPS1 PRPF38B RAPGEF6 AHCTF1 SRRM2 CLN6 CAD PRKCH MCM3AP MAP7D1 TERF2IP TP53BP1 ZC3H11A NMT2 ITPRID2 UVRAG SLF2 ELOA TSLIG2 AHNAK NUP93 PPHLN1 PBXIP1 CHD3 LSM14A GBF1 MARCKSL1 SPHK2 NCOA5 PUM1 NCOR2 PUM2 ATXN2 DYRK1A PHF6 FXR1 CAMSAP2 RBMX2 ZNF446 NIBAN2 RAD23B CLK2 RILPL1 PDHA1 HNRNPUL2 NSMCE3 ZFC3H1 SRSF4 BRD7 EHD2 MYRIP RGS3 NOS1AP APC MAP3K3 RGS12 TOMM70 SNRK CXorf38 HMOX1 PRKAA1 TPD52L2 JCAD MYBBP1A JADE3 NOM1 ESF1 PARN VAT1 ARHGAP35 HDGFL2 INPPL1 AAAS MCC JMY SAFB NCOA7 SHC1 UNC45A DENND4A LIMA1 GORASP1 ZFYVE26 EPB41 NDRG3 TPI1 LARP4B PRPF40B FBXL20 SENP3 EBAG9 SYNRG WASHC2C XPO4 NOL4L OSBP EXOC7 HMGA2 PIK3C2A CCDC6 SIPA1 INTS1 PKN2 MAPKAP1 FHOD1 CDC5L DLG1 SON SEPTIN2 CLASP2 SSH1 PHETA1 LARP1 SRSF6 NOC2L ZKSCAN8 RANGAP1 FLCN PCYT1A MICALL1 RASAL2 ITPR3 ARHGAP29 SETD2 HSPA8 CDC23 HS1BP3 CC2D1B LARP4 ZBTB40 RAF1 FBL FAM76B SUFU PFKFB3 FBXL19 AKAP17A RBM23 LASP1 DYNC1LI1 MYO9B SIPA1L1 RPS2 WDR44 RBM15 CUL4A ZNF362 RLF PCBP2 SSBP4 CHD1 NKTR PTPN1 RUBCN DDX1 ADAM9 ACTR10 NPDC1 BNIP2 TGM2 NDRG1 MARK2 MARS1 LRBA SEC31A SH3PXD2B RBM10 USP8 ARID4B SCYL2 TANC2 ZNF638 WDR43 BRD3 SAFB2 TGFB1I1 SET RBM39 BMP2K DGCR8 PPP2R5D RPUSD2 MON1B ITSN1 CHD4 URI1 PAK2 VIM PDLIM5 ANKS1A SH2B3 SGPP1 PDLIM4 WDR7 NMT1 ZBED4 RABEP1 KCTD12 MAP3K2 TBC1D9B RBM14 GRK2 HECW2 PFAS AFDN PDS5B EEF2 YRDC SRSF8 CLDN11 USP9X SAMHD1 AKAP13 ZNF408 ZBTB21 PDE8A GUCY1A1 DOCK6 SYMPK LDB1 SVIL COPE CAV1 SNRNP70 RAB3GAP1 ANKLE2 TMEM115 TTC14 GGA3 KTN1 LIG3 TTC33 KLC4 NOP2 FRMD6 AFAP1L1 SKP1 PALMD EIF2AK4 CAP2 TRA2B PBRM1 TLE3 ATRX BAZ2A EML4 FLI1 ATXN2L AHNAK2 AMPD2 TNIK RMDN3 TBC1D10A DAPK3 ABI2 KDM5C CASC3 RUNX1T1 KIF21A ELF1 CADPS2 ZFYVE19 HUWE1 ESYT1 NKAP CARMIL1 SNIP1 PLEKHO2 MAP1S MTCL1 ACSS2 RCC1 RANBP3 NSFL1C JMJD1C PTPN14 VAPA GTF3C1 NFIB KIF1C FRYL RALY MCMBP DIDO1 EEF1G NEK9 SREK1IP1 SNX16 TBC1D30 DFFA GPS1 STXBP5 STX7 AP2A1 DPF3 LPIN1 DNMT1 SRSF1 NUP88 RTN4 NBEAL2 CLK3 TCP1 GIPC1 EPN1 ZKSCAN1 EIF4G3 AJUBA STIM1 PNISR UBE4B ARFGAP2 VPS13D SEPTIN7 YTHDC1 NRDC RHBDF1 WWTR1 MYCBP2 MYO5A DPYSL3 STRADA MINK1 SSB LMO7 TRIP12 PALM NES ABL1 NEDD4L MON1A CAMKK2 EDC3 MID1 AKT1 BRAF ATR MIDEAS PPM1F REXO1 MIB2 KSR1 THRAP3 SQSTM1 LIMCH1 PSMF1 SHROOM4 PRPF40A UBR4 ATM KMT2A TRIM25 RBM12B EIF4G2 TJP1 CCNT2 IGF2BP1 KLF3 DCTN2 CGNL1 SRRT SRSF2 DNM1L CCM2L IKBKB GAPVD1 WDFY3 ABLIM3 IRF2BPL FLII CDK12 PDZD8 NF2 NCOR1 TMPO PRP4K WDR20 ACAP2 CPSF4 PATL1 TSC2 SMARCA2 SF3B1 TCEA1 VCPIP1 TBC1D4 EP400 RAB12 DTX3L PSMD1 CBL SUPT6H SORBS2 TRIP11 MACF1 TCOF1 OSBPL3 RFTN1 ARHGAP1 PHLDB1 PLEC SPG11 EAF1 MAN2C1 HNRNPD CTTN EML3 DBNL ZC3H13 CTDSPL2 PHACTR4 MAP2K2 H4C9 DVL3 CTU2 SYNPO BICD2 RSRC2 ARHGAP5 FLNA MAST2 FBH1 BCLAF1 FAM117B KIF7 SAMD4A SSBP3 PGM2L1 RPRD1B SH2D3C CDC42BPB IARS1 TEP1 ABLIM1 OGFR AAK1 DENND4C G3BP1 PPP1CB PRKD2 MAP3K7 DOCK4 BCKDK ARHGAP23 SHROOM2 CCAR1 CDK13 RBM33 RBM17 PTDSS2 DBR1 SPAG9 BMX GTF2F1 USP32 EEF1D MOV10 HNRNPUL1 FKBP15 NUMA1 WTAP ABI1 PRKD3 STRIP2 TRIM28 LBR STXBP1 PPP1R10 PEAR1 PEA15 PNN
Column: 41586_2024_7478_MOESM10_ESM.xlsx-A_KD1vsCtrl_phospho_sites-Unnamed_1

Genes (1024): RAD23A RALGAPB SSH3 PPP1R12A KIF21A MTMR6 PUM2 UBR5 CERT1 EBAG9 F11R PPP1R7 DAPK3 SMARCA2 RBM33 IBTK TSC2 CCNL1 PEA15 MAP3K7 RIN2 MARCKSL1 SP100 PTOV1 SEC31A DCP1A PYGO2 PALM2AKAP2 KMT2D MYO5A TCP1 WRNIP1 SPIRE1 GAS2L1 CASC3 NIBAN2 SAMD4B ZRANB2 AFDN SORBS3 EIF2A CDK7 ESYT2 PNISR CLASRP DNAJC5 MCM3AP KLHL22 PBDC1 ARK2N ACSS2 PSMF1 WDR7 SLC66A2 PRKAR1B HSPB1 CPSF4 STRADA EIF4ENIF1 PUM1 HDAC4 CASKIN2 SEC16A BRD4 RELCH EHBP1L1 EEF2 LDB1 MACF1 ZNF185 WDR77 LRWD1 NEDD4L EDC3 DCTN2 RUBCN PGM3 IQGAP1 NES RAB12 ZRSR2 DOCK4 SPTAN1 GIPC1 UBE2J1 HCLS1 LARP4B EMD ADD3 ZC3H13 VPS13D RANBP3 PLCL1 MTRR CCAR2 FNTA PRPF38B BCAR1 MINK1 SNW1 CCZ1 EPS15L1 DNAJB6 MYH9 ARHGAP17 ARHGAP1 KLF3 EAF1 SMARCC2 NCOA5 ABCC1 WIPI2 RB1 EP400 RAPGEF3 BICD2 PEAR1 PI4K2A MEPCE ARFGAP2 KIF1C MEF2C RAI14 WAC LIMD1 PTDSS2 SRSF2 EEF1D PFKL USP47 PNN STX7 KAT7 CLK3 SRRM2 PPP4R2 RPS3 SMARCAD1 GIGYF2 BNIP2 ABLIM1 CCAR1 PLEC CCDC9B SRC ZEB2 DDX17 TMEM115 PHF14 PFKP LRATD2 RBBP6 DYNC1H1 AKAP17A EPB41 TOM1 RFTN1 TGOLN2 SMARCA4 PPFIBP1 NDRG1 RBM23 ZBTB34 STRIP1 SH3PXD2B U2AF2 MAP7D1 MICAL3 SLC4A7 GORASP1 FRYL KDM2A RUNX1T1 ZFYVE26 DENND4C ZBTB21 PPFIA1 NDRG3 EPHA2 ELF4 TRIP11 FBL PAK2 ASAP2 NUP214 DPF2 USP15 RAD23B FLNA SAFB HNRNPH2 TLE1 NUP160 DENND4A PATL1 PRPF40B ANKZF1 NFIB ARID4B SCARF1 SETD1B MPDZ ARHGEF15 RSRC2 NCK1 CCDC97 ARHGEF2 SIPA1L2 NLK EPS8L2 ITSN2 CPSF7 CTR9 MARF1 PTPN14 AGFG1 MAP3K1 MIER1 EML3 HECW2 ZNRF2 FBXO42 SRSF7 HMGA2 RPRD1B MYRIP SNX16 ACAP2 BRD3 TXLNA TPR NUP188 TRIP10 RAB3GAP1 SRSF1 TPD52L2 PDPK1 MON1B PBRM1 FKBP15 RBM15B SAMD4A ZKSCAN1 UBR4 PHLDA2 SORBS2 TASOR2 SLU7 RTN4 PHKA2 C1orf35 TCP11L1 RAPGEF1 TGFB1I1 ADD1 STK11IP MAP4K2 SRSF11 SETD1A TOMM70 SET RBM39 DGCR8 AKT1S1 GIT1 GRK2 TBC1D9B ARHGEF10 SYNE1 INPP5D CD44 NFIC KANK2 ZFYVE19 WDR26 RBM12B KCTD12 APPL1 SASH1 RSF1 DDX21 EXOC1 TEP1 HSP90AA1 HNRNPUL2 SEPTIN2 STK10 CARMIL1 XRCC1 PACSIN3 TRIM28 HDAC7 POLR1F RBM5 UNKL POGZ JCAD CC2D1B EPS15 CCNL2 STXBP5 RPRD2 ALS2 LEMD2 RANGAP1 SYMPK ABLIM3 EIF2AK4 SETD2 CTNNB1 HNRNPLL DPF3 ELK3 STIM1 DOCK7 HIRIP3 DHX9 TOPORS AFAP1 UBA1 CEP131 PDE8A PAK4 DST YBX1 ZNF777 NMT1 ZFP91 FCHO2 GTF2F1 ERCC5 CCDC6 NOP56 ZBTB40 NELFA INPPL1 HS1BP3 PHC3 AHNAK2 DHX29 BIN1 NKTR ZNF446 RBM26 JPT1 OSBPL3 PRKD3 PPP4R3A RCC1 WRAP53 CTNND1 EIF4B PHACTR4 WDR44 LATS1 PKN1 ITGA4 ATM SIN3A SRSF3 CLDN11 ZNF638 RASA3 PIKFYVE ZC3H14 FGD4 CC2D1A SRSF6 ABCF1 NUP88 ARGLU1 ESYT1 CLASP1 PGRMC1 CABLES1 OSBPL1A TRIO LSM14A SCFD1 FXR1 THOC2 FILIP1L ARHGEF11 PPM1F YRDC NRBP1 AP3D1 ZNF687 OPTN WDR33 YAP1 SRSF4 CETN2 SKP1 HID1 CWF19L2 DAXX CENPB AHNAK NFIA INTS1 EHD2 SEPTIN9 PGM2L1 OSBP ACTR10 MYO18A NUP155 RBM10 PRKD2 TNS2 IGF2BP2 CDK12 SYAP1 TTC28 SHC1 PACS1 TLE4 CDC42BPB FRMD6 ATF7IP DYNC1LI1 TLE3 RABEP1 SPG11 ETV6 PHACTR2 SYNJ1 AEBP2 DDX1 RBM17 BCL2L13 UBAP2L GMPS TP53RK SCAF11 HSP90AB1 UNC45A L3MBTL3 SAMHD1 SP140L HTT ZNF408 CDR2L APC HNRNPA2B1 ITSN1 PHKB CTPS1 WASHC2C SYNPO API5 SCAF8 LAS1L USP14 RTKN SRSF8 PPIG N4BP1 BMX STX12 GAB2 CAP1 FBH1 CSTF3 ZMYM4 MECOM TRA2B TRA2A FLCN DAPK1 MAP3K2 CHD7 ANKS1A KANK1 SRCAP RECQL5 LBR LPIN1 ZKSCAN8 NSMCE3 ARHGAP4 IRF2BP2 TRIP12 NSUN2 GTF3C1 AKT1 DIDO1 FARP1 ELF1 GUCY1A1 MIDEAS CHD1 REST NF1 TTC14 HDGFL2 ATRX MED1 SF3B1 ATXN2L TERF2IP PPP1R37 CCDC86 NKAP WWC3 RPTOR CANX XPO4 CUL4A KMT2A ATR EPB41L1 TNS3 NOS3 ZNF326 CTNNA1 GTF3C3 CROCC DAB2 RB1CC1 ITPR3 SIPA1L1 MAPK3 MAP2K2 MYEF2 EXOC8 MAP4 NEDD1 EXOC7 BOD1L1 KIF1B DNMT3A WDR20 RPS6KA3 H4C9 BCKDK NUFIP2 CCNT2 RBM8A ARFGAP1 SNRK SUDS3 HELZ SART1 ITGA5 DPYSL3 HNRNPA3 DHX16 NUCKS1 ADAR TBC1D10A FRMD4A TTLL12 ARHGAP5 SUPT6H ESF1 RAF1 SRSF9 KRI1 ARVCF COIL STRN3 TRMT2A RBMX2 NUP98 MARK3 LMNB2 MOV10 ADAM9 KTN1 PHRF1 PRPSAP2 BABAM1 FLNC TASOR ARHGEF12 PGRMC2 CCDC82 CWC22 RPS6KA4 HP1BP3 MTMR3 SH2B3 PRICKLE2 BCLAF1 RGS12 CADPS2 PHETA1 MYO1C TCOF1 JMJD1C MLF2 VPS11 DDX51 KLC2 FBXL20 SEC22B RALY EIF5B VPS13C TRAFD1 GRAMD1A USP8 KIDINS220 MTFR1L THOC5 PLEKHG2 NUP93 SGPP1 CNOT12 FIP1L1 PHLDB1 ZC3H3 ITPRID2 MAP3K3 CDK13 PRKCD TJP2 PLCG1 ARHGEF6 PPP1CA TPI1 MTA1 PABPN1 SNTB2 NCOR1 BMP2K CAVIN1 SRRT ATXN2 SNIP1 NF2 DENND5B LRRFIP2 SNRNP70 NOC2L NOL4L PRICKLE1 CSNK1E CHD3 MAN2C1 RASIP1 MAP1S SSH1 CTTN HDLBP COPA ARFGEF1 PPIP5K2 ARHGAP23 MECP2 MARK4 LMO7 YTHDC1 SSBP3 MICALL1 PFKFB3 AAAS HSF1 CARHSP1 DLG5 CDK11B OGFR MLLT3 PPP1CB PML CDK16 AFTPH FARP2 NOM1 MARK2 SPECC1L REPS1 SGTA IRF2BP1 DVL3 CLASP2 HNRNPK ZNF579 RPUSD2 HMOX1 GPATCH8 DPYSL2 VAPA SHROOM2 PRPF38A CLEC16A DNAJC2 NUMA1 PRPF40A WNK1 PPP1R10 ZDHHC5 RBM14 MAP1B EML4 NFKB1 CHAF1A PLEKHF1 BAZ1A AAK1 LATS2 TRIM24 TBC1D24 CAVIN2 FNBP1 SMARCC1 CAV1 SRPK1 NBEAL2 PTPN12 PFAS SPTBN1 VCPIP1 PBXIP1 MAPK8IP3 EIF4G3 FLI1 TCF20 NSFL1C KHDRBS1 MARS1 RASAL2 SCRIB ACTN1 MYO9B MON1A ARHGAP31 NAV1 WWTR1 SIRT1 TCEA1 RMDN3 NHSL1 SLTM USP24 NOP58 SON CAD CAAP1 FLII FNBP1L PDLIM4 PCDH1 BRD7 CNOT2 MAPKAP1 ZFR PHF6 CDS2 AFF4 RANBP2 TMPO MCMBP FLNB CHD8 DCAF5 GSK3A ABL2 TRIM3 SCYL2 MTA2 CGNL1 LMNB1 CLTC SSB VIRMA LEO1 TANC2 ZYX PARP4 PRKCH PPP1R18 KSR1 GBF1 SPHK2 HELZ2 AKAP11 SAFB2 MIB2 WAPL GTF3C2 CHD4 RBM15 GAPVD1 NUCLEOLIN NPDC1 PKN2 RAB27A LARP1 FOXC2 ZC3H11A TP53BP1 ELAC2 DNMBP SH2D3C ANKIB1 CHAMP1 TNIK IRF2BPL SUFU ZC3HC1 PLEKHO2 ABCC4 TBC1D10B LASP1 NOP14 DOCK5 COPE SLC9A1 KIF7 PHLDB2 WDR4 BNC2 ZZEF1 AKAP13 PRKAA1 SMC3 LARP4 LARP7 RSL1D1 LMNA ZNF316 TJP1 EEF1G SH3PXD2A HSPA8 SIRT2 KLC4 SACK1G PRKAR1A HSPH1 CCNK XRN2 PARVA PDS5B EIF4G1 USP42 SOS1 METTL16 DNMT1 PDCD4 ZBTB7A URI1 CCNY PANK2 DNM1L SP110 ZSWIM8 HDGF POLR2A ZC3H18 TRMT1L REXO1 ABI1 PELP1 PCBP2 SIRT6 NMT2 CCM2 NPM1 PARN ARHGAP35 PI4KB MCC HUWE1 TRIM56 PEX1 EHD1 ZC3H4 CDK1 FAM76B RALBP1 OSBPL11 SQSTM1 CAMSAP2 CLN6 SIPA1 IFIH1 BCR HTATSF1 ARFGEF2 SRSF10 SSBP4 INTS10 TBC1D30 RBM25 ANAPC2 GNL1 RALGPS2 WDR43 DTX3L UBR1 EIF3B ACIN1 FSCN1 CDC5L CTNNBL1 PCYT1A SH2B1 SEPTIN7 USP39 RBMX ZMYND8 PXN MTCL1 STUB1 LIMCH1 RNF31 EIF4G2 ARID1A LUC7L AHCTF1 BAG6 ILF3 ARHGAP29 TFPT DBR1 ESAM IGF2BP1 LIMA1 VEPH1 PROX1 RBSN PSMD2 IFT54 SCAF1 SHROOM4 HNRNPD TBC1D4 BRD9 LRCH1 OTUD4 VDAC1 IFI16 TBC1D5 DOCK6 MARCKS DBN1 PIK3C2A SH3BP4 SVIL PRP4K CDK17 DNM2 MCM2 HIC1 ZC3HAV1 ASAP1 ARRB1 ACLY PTK2 PDLIM5 VIM MYBBP1A TTC33 FNBP4 PDS5A SYNRG FOXK1 ZCCHC17 MIOS DDB2 PPHLN1 TP53I11 CD2BP2 CTIF COPB2 TRAM1 RPS2 ABL1 IARS1 ABI2 PRKAB1 MCRIP1 IKBKE WWP2 USP9X FHOD1 POP1 NCOR2 CXorf38 GPS1 WTAP GTPBP1 MATR3 HNRNPC DENR TRPM7 PEAK1 CTDSPL2 CDK9 CLK2 PSMD1 SCAMP3 ZNF618 CPSF6 THRAP3 NCKIPSD RALGAPA2 MAST2 RPL34 IKBKB FXR2 TLN1 DIS3L2 FMNL2 NEK9 RGS3 HNRNPUL1 NRDC UTP20 PGAM1 GARRE1 EEF2K ELMO1 AP2A1 MYCBP2 TTC7B ZNF768 SPEN JADE3 PBX2
Column: 41586_2024_7478_MOESM10_ESM.xlsx-B_KD2vsCtrl_phospho_sites-Unnamed_1

Genes (161): CDK16 JAK2 MAPK7 PDGFRA GSK3B PRKCE DAPK1 HIPK1 CDK1 MAPK12 CAMK2D CAMK4 CDK7 CDK6 TGFBR2 PLK1 PRKACB TNIK PAK5 PRKDC MARK2 MAP2K7 EGFR GRK3 SGK3 TTK PKD1 MAPKAPK2 PNCK CLK2 MAPK9 CDK5 MARK4 CDC7 BCKDK MAPK8 PIM2 INSR PRKG1 MAPK10 ATM DYRK3 MAPK3 STK26 CDK4 PRKAA2 MTOR PAK2 PRKCI STK38 PRKCG CSNK1G1 PRKD1 MAP4K4 MAPKAPK5 KIT CAMK1 PDK3 ARAF ACTR2 MAPK11 LMTK2 HIPK2 RAF1 CHEK1 PRKCA PRKAA1 CAMK2G RPS6KB2 SRC NEK1 PRKG2 DYRK1A CSNK1A1 CSNK1G2 CDC42BPA CSNK1D AKT1 MARK3 LCK PAK6 PLK4 PRKACA SGK1 CHEK2 CAMK2B CDK2 MAP2K2 PAK1 AKT2 ROCK2 CHUK RPS6KA2 SGK2 RPS6KA3 CLK1 CILK1 CDK3 MINK1 GRK1 MAPKAPK3 IKBKB PDK2 LATS1 PRKCZ MAP2K1 PRKCD PRKACG CAMK2A MAP2K5 AKT3 MAP2K3 CDC42BPB PDK4 PKD2 RPS6KB1 PRKCH NLK ROCK1 CLK3 ATR CSNK2A2 MOS CSNK2A1 PAK4 STK11 CDK9 PAK3 MAP3K7 DYRK2 PDPK1 GTF2F1 GRK6 MARK1 GRK5 NEK4 PRKCB CAMK1G AURKA RET PDK1 RPS6KA1 DAPK3 DMPK AURKB MAK MAP2K4 CSNK1E PRKCQ MET GSK3A MAPK13 MAPK1 PRKD2 ERBB2 GRK4 GRK2 NEK2 MAPK14 MAP2K6 EIF2AK2
Column: 41586_2024_7478_MOESM10_ESM.xlsx-F_KD1_KSEA_Kinase_z_scores-Supplementary_Table_8_Phospho-proteomic_profiling_of_endothelial_cells_E4EC_after_control_or_MYCT1_KD

Genes (161): EIF2AK2 AKT3 GTF2F1 PAK3 PRKCH CDK6 CDK9 AURKA CLK1 STK26 CDK5 MAPKAPK3 GRK3 ACTR2 NEK1 PRKCE RAF1 MAPK10 PRKCQ MAPK1 DYRK2 AURKB CSNK1A1 PAK1 ROCK1 PKD1 MAPK14 TTK ERBB2 PRKCG CSNK2A2 MARK1 JAK2 MAPK8 PRKCB PRKDC GRK5 CHEK1 LATS1 PRKCD CDC42BPB SGK2 PKMYT1 PNCK DAPK1 BCKDK MAP2K6 CLK3 CHUK MAPK11 DYRK3 AKT1 TNIK PDK2 NLK PIM2 MAPK13 PAK2 MAP2K3 PRKD2 MAP2K7 MAP3K7 CDC42BPA MAP2K2 RPS6KA2 MAP2K5 MAK CAMK4 PRKCI MAP2K1 MINK1 PRKD1 RPS6KB1 PRKG1 MET PRKACA ARAF NEK4 PRKAA1 PLK1 PDGFRA PAK6 MAP2K4 TGFBR2 GRK6 DYRK1A MAPK9 INSR CAMK1G CSNK1D PRKG2 NEK2 CILK1 ROCK2 EGFR CAMK2D RPS6KB2 GRK1 RPS6KA3 CDK2 LCK ATM PKD2 MARK3 PRKAA2 CDK7 RET MARK2 RPS6KA1 GSK3A CAMK2B KIT CSNK1G1 CSNK1G2 MAPK3 PDPK1 GRK2 CDK3 MOS STK11 PRKCZ CSNK2A1 CLK2 PRKCA PRKACG SGK3 MARK4 GSK3B CDK4 STK38 MAPK12 DMPK ATR CSNK1E WEE1 CDK16 LMTK2 PIM1 HIPK1 MAPKAPK5 AKT2 CHEK2 CDC7 MAPKAPK2 CAMK2A CAMK1 CAMK2G PAK4 PDK1 PLK4 SGK1 MTOR SRC PRKACB DAPK3 HIPK2 CDK1 IKBKB PAK5 MAPK7 GRK4
Column: 41586_2024_7478_MOESM10_ESM.xlsx-G_KD2_KSEA_Kinase_z_scores-Supplementary_Table_8_Phospho-proteomic_profiling_of_endothelial_cells_E4EC_after_control_or_MYCT1_KD

Genes (28): NOTCH2 SNX17 TNFRSF1A STX10 TOLLIP RAB5A STX4 TGFBR1 SYT11 SNAP23 PI4K2A TNFRSF10A CTNNB1 PI4K2B TGFBR2 MREG DAAM1 RAB5C ACVR1B NOTCH1 SNX3 AP2A1 DYSF STX6 VANGL1 NAPA RELT CSNK1G3
Column: 41586_2024_7478_MOESM17_ESM.xlsx-4f-Unnamed_1

Genes (7): ETV6 SPI1 ELK3 ERG ELF2 ELF1 ELK4
Column: 41586_2024_7478_MOESM23_ESM.xlsx-ED5a-Unnamed_1

Genes (120): CDC25B CDKN3 PSME1 TBCA NUSAP1 TPX2 ATP5F1A CENPW NUF2 RANGAP1 CYC1 CALM2 SNRPF SNRPE PRKDC PLK1 MAD2L1 TUBA1B TUBA1C RBM8A TUBA1A SMC4 PHF5A SNRPD2 NDUFA10 SF3B3 SMARCA4 MKI67 NDUFC1 CENPF MT-ND2 CDK4 CDC25A CENPA NOP56 NDUFA1 SNRPB2 COX7C PSMA7 SNRPD1 HSPA8 TUBB4B SOD1 CENPE PSMC5 CCNB2 MT-ND1 KIF11 MT-ND4 UBE2C PRMT1 UQCR10 PSMB2 PA2G4 COX6C UBE2N CKAP5 TRMT112 ZWINT MT-CO3 CCNB1 VCP LSM6 ATP5F1B ATP5F1E SNRPB CDK1 FUS PPP2R1A UBE2S TUBA4A SFPQ PTTG1 BCL7A NHP2 MT-ND3 COX7A2 ABCF1 BIRC5 PSMB3 PRPF8 SPC25 NDUFV2 UQCRB SNRPG B2M RAN HNRNPA2B1 PSMA3 NDUFB1 CTSC FKBP1A HSP90AA1 SF3B6 UQCRQ LSM8 CKS2 TGFB1 ATP5MF SRRM1 MT-CYB TIMM10 NDUFA3 NOP10 CKAP2 SNRNP70 AURKB AURKA CDC20 HSPE1 CEP55 SMARCB1 PSMA4 NDUFB6 NDUFV1 LSM3 PSMA2 LSM5 TOP2A CDC25C
Column: 41586_2024_7478_MOESM23_ESM.xlsx-ED5b-LogFCday_3_vs_uncultured

Genes (7): CD38 CD14 CEACAM8 PSMA7 CD4 CD8A CD19
Column: 41586_2024_7478_MOESM26_ESM.xlsx-ED8f-Unnamed_0

Genes (13): EVI2B HLF SPINK2 PTPN22 PROM1 CXCR4 CD34 ITGA3 GFI1 MYCT1 PROCR MLLT3 NPR3
Column: 41586_2024_7478_MOESM27_ESM.xlsx-ED9b-Unnamed_1

Genes (75): MET AKT2 RET ROCK1 GTF2F1 CAMK1 MAPK1 MAPKAPK2 ROCK2 CDC42BPB RAF1 EGFR PRKCA CLK1 ATR MAPK7 MAPK10 SGK1 CAMK2G CDC7 PKD1 ARAF INSR CAMK4 CAMK2A PDPK1 AKT3 GSK3A MAPK9 PRKCZ LCK CHEK1 PRKDC PRKACA PDK1 NEK2 HIPK2 CSNK2A1 SGK3 MAPK3 PRKCE PRKCB HIPK1 PAK2 EIF2AK2 MAK CLK2 PAK1 MAP2K1 GRK5 GRK3 GSK3B JAK2 MAP2K6 CSNK1G2 CAMK2B CAMK2D DAPK3 PRKCD GRK4 PLK1 MAPK8 DYRK3 AKT1 PRKCG PKD2 MOS PRKG1 SGK2 PRKAA2 PRKCQ CSNK1D CDK5 GRK6 TGFBR2
Column: 41586_2024_7478_MOESM29_ESM.xlsx-ED11f-Unnamed_1

Paper: PMC11168926 (part 2 of 2)
